Paper: PMC6042247 (part 2 of 5)
Source: Rummagene, which extracts columns of genes from supplementary tables. Genes are given as human symbols even where the study used another organism, and not in the table's order.

Column: NIHMS966841-supplement-Sup_Table_2.xlsx-Gene_Sets-NKX2-2
Caption: suite of ISC signature genes9 was down-regulated in GCs (Extended Data Fig. 2c–d and **Supplementary Table 2**)
Genes (49): ACE, ALDH8A1, ANGPTL4, APOM, ARFIP1, B2M, CCND1, CD300LF, CDK2, COL5A2, COPZ2, EIF4EBP1, FBN1, G0S2, GCH1, GKAP1, GP2, GPD1, GTF2F1, HMOX1, KARS1, KCNH1, LAPTM5, LCP2, MCM2, NFKBIZ, P4HA2, PPARG, PRDX1, PRKAB1, PRLR, PSMA4, PTPN2, REL, RNF4, SAC3D1, SATB1, SDHC, SNAPC4, SPOCK1, STAM2, STARD3NL, STEAP4, TIMP2, TNS1, TNS3, TPI1, TRIP13, UGP2

Column: NIHMS966841-supplement-Sup_Table_2.xlsx-Gene_Sets-PAX6
Caption: suite of ISC signature genes9 was down-regulated in GCs (Extended Data Fig. 2c–d and **Supplementary Table 2**)
Genes (46): AAAS, ACO2, ALDOB, ANP32E, ATP6V1F, BMP1, BMP2, BTG2, CDKN2C, CFLAR, CHN2, CTSE, EIF4A1, ELOVL6, GAPDHS, GJA5, GLDC, GMCL1, GUCY1A1, H2AX, HSD17B6, IDI1, INCENP, IRF1, LEPR, LPIN2, MDH2, MST1, MXD1, NR2E3, NR3C2, OLR1, PARP14, PLEKHS1, PTPN21, RPS3, SFN, SLC1A4, SLC22A5, SLC27A2, SOCS1, STOM, TRIM5, TSC1, TSPAN13, ZBTB16

Column: NIHMS966841-supplement-Sup_Table_2.xlsx-Gene_Sets-ADPRM
Caption: suite of ISC signature genes9 was down-regulated in GCs (Extended Data Fig. 2c–d and **Supplementary Table 2**)
Genes (46): ARHGAP5, ASNS, CAT, CBL, CDK5R1, CDKN1B, CDKN2A, COX7A2, CSF2, EFNA4, EIF2S1, ENO2, FAH, FOS, GNA14, GPLD1, GSN, HDGF, HMMR, HRAS, HSP90AA1, KLF7, LAMA3, LAMC2, LAP3, MAPK12, MTNR1A, POLR1H, PRKAR2B, PRKN, PTGER2, RETSAT, RIPK2, RIPPLY3, SMPX, SNRPG, SOCS1, SRP19, STARD4, STC2, TAC1, TGFBRAP1, TIMP3, TNFAIP2, TSPAN8, WFS1

Column: NIHMS966841-supplement-Sup_Table_2.xlsx-Gene_Sets-DBPHT2
Caption: suite of ISC signature genes9 was down-regulated in GCs (Extended Data Fig. 2c–d and **Supplementary Table 2**)
Genes (47): ACLY, ALPI, APOD, ATOX1, BCKDHB, CAPN8, CCND3, CD9, CPA2, CSF3R, CTNNB1, CTSE, CYB5R1, CYP2S1, DST, E2F8, EIF4E, ERRFI1, FADS1, FAH, FANCC, GBP4, GJA1, GOT2, GPER1, GSN, HS6ST2, IFITM2, LEF1, MVP, MYB, NFKBIE, NRAP, PGAM2, PHB2, PLK2, PSMD14, PTGES, PTGS1, RFC4, RNF32, SLC7A5, STAT4, SUCLG1, TATDN2, TIMP1, XPO7

Column: NIHMS966841-supplement-Sup_Table_2.xlsx-Gene_Sets-MYT1
Caption: suite of ISC signature genes9 was down-regulated in GCs (Extended Data Fig. 2c–d and **Supplementary Table 2**)
Genes (48): A4GALT, ABCC8, AEBP1, BCKDHB, BRCA1, CASP1, CD7, CLTC, CTNNA1, CTSZ, CXCL3, DBF4, ENO3, EXT2, GCNT3, GPD1, GRAMD1A, IFNGR1, IMPA2, IQGAP2, ITGB3, ITPA, KLF15, MEFV, MKRN1, MYC, NASP, NCOA7, NDUFS6, NET1, NR4A3, PDGFA, PECR, PIK3CA, PLSCR1, PRSS23, PSMA4, RAP1GAP, RRAD, SCRN1, SLC4A11, SSB, TIMP3, TMEM97, TOR1AIP2, UROS, WWC1, XPOT

Column: NIHMS966841-supplement-Sup_Table_2.xlsx-Gene_Sets-KCNK16
Caption: suite of ISC signature genes9 was down-regulated in GCs (Extended Data Fig. 2c–d and **Supplementary Table 2**)
Genes (46): CAPN5, CCN5, CCNA1, CCT4, CD8A, CD99, CLN6, CMKLR1, CPM, DHCR7, DMAC2L, FBP1, GPX1, HBEGF, HUNK, ITGAE, LRPPRC, LSM4, MYBL2, NDUFA7, PDK3, PEX12, PHLDA1, PNRC1, POLE3, POM121, PPA1, PRKAR2A, PTPRH, RAB4A, RAC2, RCHY1, RELA, SEC31A, SLC25A13, SLC5A6, SMOX, SNTB1, SOCS1, STAG1, TGFB1, TMEM140, TSC2, TXNDC5, VCAM1, YWHAH

Column: NIHMS966841-supplement-Sup_Table_2.xlsx-Gene_Sets-TAC1
Caption: suite of ISC signature genes9 was down-regulated in GCs (Extended Data Fig. 2c–d and **Supplementary Table 2**)
Genes (47): ATP2C2, AURKA, BCL10, BRF2, CASP1, CAT, CCN1, CD74, CDH1, CHAC1, CRYAB, CSK, CSRP1, FSCN1, GGH, GINS2, HMMR, HMOX1, ICAM1, IER5, IGFBP4, IL6, JAGN1, LDHA, MAP3K8, MEF2C, MUC1, MYC, NDUFV2, PAPSS2, PCNA, PLAUR, POLD1, PPP1CA, RABGAP1, RBP4, RCE1, SCAMP3, SERPINE1, SLC26A2, SLC38A3, SMOC2, TFDP1, TFDP2, TMEM176B, TNFAIP6, TTK

Column: NIHMS966841-supplement-Sup_Table_2.xlsx-Gene_Sets-SCARB1
Caption: suite of ISC signature genes9 was down-regulated in GCs (Extended Data Fig. 2c–d and **Supplementary Table 2**)
Genes (49): ACSL4, ADGRA2, AP2B1, CALM1, CCL4, CD244, CITED2, CNN3, COL16A1, CRYZ, CYP39A1, DMC1, DUSP3, EDIL3, EIF2S2, EMP2, EPHX2, FBXO5, FLNB, GCKR, GGT1, GMPR, GNMT, HMGCR, HPD, ICAM1, IGF2R, IL17RD, IL7R, ITGA4, ITPK1, KLKB1, MAPKAPK2, MECOM, MXI1, OXA1L, PDK3, PGF, RACGAP1, REG4, RFC5, RPS27L, SEMA3B, SH3KBP1, SLCO4A1, SMS, STC2, TNFSF9, YKT6

Column: NIHMS966841-supplement-Sup_Table_2.xlsx-Gene_Sets-ACADSB
Caption: suite of ISC signature genes9 was down-regulated in GCs (Extended Data Fig. 2c–d and **Supplementary Table 2**)
Genes (48): ABCA9, ALDH1A1, ALDH1B1, BHLHE40, CALD1, CD38, CDA, CDC25B, CDK4, CKS1B, CLCN2, COL1A2, CXCR4, DOCK9, ESRRG, FGD4, GAPDH, GAPDHS, GEM, GNAI1, GNAI2, GZMB, HSP90B1, IDH2, IDH3G, IGFBP7, IL18, IMMP2L, KCNQ2, LAPTM5, MERTK, MOSPD1, MSRB2, NCAPH, NDUFC1, OVOL2, PDIA5, POLQ, PSMA3, PTPN18, RAB22A, RB1, RDH16, SAC3D1, SAMD5, TMEM164, TNFRSF21, WARS1

Column: NIHMS966841-supplement-Sup_Table_2.xlsx-Gene_Sets-VIM
Caption: suite of ISC signature genes9 was down-regulated in GCs (Extended Data Fig. 2c–d and **Supplementary Table 2**)
Genes (48): ABCA2, ABCC5, ABR, ACSL5, AP3B1, AQP1, ARL3, CACNA1H, CD37, CD38, CHAT, CHST2, CSF1, DHFR, DLG5, EZH2, GABBR1, GADD45A, GPC4, GPX3, HKDC1, HPGD, IL4, INSIG1, IRS1, JUN, KPNA2, KYNU, LSM1, MAGEE1, MTHFD1, NAALADL1, NDUFA5, NME4, NT5E, PEBP1, PHLDA3, PPP1R15A, PROCR, PSME1, SLC25A37, SLC30A3, SNRPD3, SOD2, TFCP2L1, TFPI2, TGFBI, UGDH

Column: NIHMS966841-supplement-Sup_Table_2.xlsx-Gene_Sets-XPNPEP2
Caption: suite of ISC signature genes9 was down-regulated in GCs (Extended Data Fig. 2c–d and **Supplementary Table 2**)
Genes (47): ADH7, ATXN2, CAB39L, CCND2, CD82, CHRM4, CHST2, CPAP, CS, CXCL10, DHCR24, DHCR7, ECD, FBLN1, FYN, FZD9, GNAI3, GSN, GSTZ1, HEBP1, IL11, IL7, ISG20, KCNE3, KRT7, MMP3, MSH2, PALS1, POLH, PPP1R2, PPP3R1, PRIM1, PSMD1, QSOX1, RAD21, RASGRP1, RETSAT, SDAD1, SEMA3B, SLC30A1, SOCS1, SOD2, SOX3, STAT2, TMEM45A, TPD52, ZNRF3

Column: NIHMS966841-supplement-Sup_Table_2.xlsx-Gene_Sets-ACSL6
Caption: suite of ISC signature genes9 was down-regulated in GCs (Extended Data Fig. 2c–d and **Supplementary Table 2**)
Genes (48): ABCB6, ACVRL1, ATP6V1G1, ATP6V1H, BCAN, CDKN3, CHPT1, CIDEA, DHRS1, EGF, EIF4A2, ESRRA, FGFRL1, GNE, GRB7, HGF, IDH3B, IFI30, IL1RN, IMMT, IRF2, JUP, KLHL8, KRT18, MEP1A, NCK1, NFIL3, PFKM, PLK2, PPFIA4, PPP1R14C, RAB40C, RACK1, RHOB, SEMA5A, SGCB, SLA, SLC35B2, SRF, ST3GAL6, STAB1, STMN1, TNFSF9, TOPBP1, TRAF1, TSG101, USP14, WDR37

Column: NIHMS966841-supplement-Sup_Table_2.xlsx-Gene_Sets-BCMO1
Caption: suite of ISC signature genes9 was down-regulated in GCs (Extended Data Fig. 2c–d and **Supplementary Table 2**)
Genes (49): ACTN2, ALCAM, ATAD2, ATF3, ATP5PB, B4GALT2, CCND1, CCND3, CENPF, CLU, DGKI, DIO1, ECM1, EGFR, EGR2, EIF4E, ELOVL5, ERCC5, FDPS, GBF1, GOT2, GP1BA, HEBP1, HIBCH, HSD17B2, IL1B, IL2RB, IL3RA, IRF2, LARGE1, LCP2, MB, MDH1, MSH5, PHGDH, PIM1, PMP22, RAP1GAP, RET, SCG5, SLC16A1, SLC38A2, SLC6A8, SUV39H1, TESC, TRIM14, UCHL5, USP11, VNN1

Column: NIHMS966841-supplement-Sup_Table_2.xlsx-Gene_Sets-PARP6
Caption: suite of ISC signature genes9 was down-regulated in GCs (Extended Data Fig. 2c–d and **Supplementary Table 2**)
Genes (47): ALB, APOA1, ATF3, CAV1, CDON, CLPS, CNDP2, CRAT, CSF1, CYFIP1, DDIT3, E2F1, EXOC3L4, FABP5, FUT2, FUT8, GP1BA, GYPC, HCCS, HMGCS1, IARS1, IFNAR2, INPP5J, INSIG1, KCTD14, KRT18, LAMA2, LGR5, NEFH, PABPC4, PDLIM3, PLA2G12A, RAPGEFL1, RPA1, RXRA, SLC1A4, SOCS3, SPHK1, SUCLG1, TAF1C, TFRC, TJP3, TLR1, TNFRSF21, TRIB3, WASF2, YKT6

Column: NIHMS966841-supplement-Sup_Table_2.xlsx-Gene_Sets-PLXNB1
Caption: suite of ISC signature genes9 was down-regulated in GCs (Extended Data Fig. 2c–d and **Supplementary Table 2**)
Genes (47): AMPD3, ARID5B, BCL2, CAV2, CCT5, CHAF1A, CLCA4, DDX10, DNAJA1, ENTPD7, ETFDH, FADS1, FDXR, FSTL3, GPC3, HADHB, HDAC9, HPGD, IL15, INSIG1, IRAK2, JAK2, KDELR3, KIF2A, LAMB1, LAYN, LGALS3, LIPT2, LY96, MAP7, MAPK10, MEF2D, MYH10, NAT8, PEF1, PIK3R3, PIK3R5, RCL1, S100A11, SLC26A2, SLC2A6, SLC6A6, STAT5A, STMN1, TARBP2, TGFB1, TPPP3

Column: NIHMS966841-supplement-Sup_Table_2.xlsx-Gene_Sets-CNOT6L
Caption: suite of ISC signature genes9 was down-regulated in GCs (Extended Data Fig. 2c–d and **Supplementary Table 2**)
Genes (49): ACKR1, AQP4, ATP1A1, ATP5PD, B3GALT6, BUB1, CALR, CARTPT, CD302, CD36, CDC14B, CENPE, CLSTN3, CNP, CPEB2, FETUB, FGL2, FLT4, FUCA1, GALNT10, GEMIN4, GNB4, GNG12, GNG13, GNPDA1, GPC3, GRB2, ITGA7, LUM, MAN2A2, NOLC1, NOTCH2, PARP12, PFN1, PLAUR, POLH, PRPS2, PTGER4, RIPK2, SLC26A2, SMARCC1, SMTN, SQLE, SULT1A1, SULT2B1, TIPIN, TOP1, TPM2, TTR

Column: NIHMS966841-supplement-Sup_Table_2.xlsx-Gene_Sets-NCALD
Caption: suite of ISC signature genes9 was down-regulated in GCs (Extended Data Fig. 2c–d and **Supplementary Table 2**)
Genes (46): ABCG5, ACP1, APBB1, BNIP3, CDKN1A, CETN2, CHKA, CNN2, CROT, CYC1, DNAJC10, DUSP5, EPOR, GSPT1, H2AC25, HSD11B2, HSPA5, IGFBP5, ILDR1, INHBA, INTS6L, IRF1, ITGB1BP1, KLF1, LCK, LCP1, LMNA, MEX3A, MID1, MMP14, NDST1, PDHA1, PGS1, PRNP, SDHD, SIRT2, SLC22A5, SNX24, SPON1, SYNJ2, TARS1, TENT5A, THEM4, TK1, TNFAIP6, TNFAIP8

Column: NIHMS966841-supplement-Sup_Table_2.xlsx-Gene_Sets-SCG2
Caption: suite of ISC signature genes9 was down-regulated in GCs (Extended Data Fig. 2c–d and **Supplementary Table 2**)
Genes (46): ACSL5, ALDH18A1, ALDH2, BMP2, BUB3, CD47, CDCA8, COMP, COQ8A, CSF2, CWH43, CYP1A1, DAB2, FYB1, GAA, GAD1, GADD45B, HSPA4L, IFI30, IRS2, ITPK1, MARK4, ME1, MS4A10, NDUFA8, NFIL3, OLR1, P2RX7, POLD1, PRPF31, PUS1, RIT1, SLC25A19, SLC29A1, SLC30A2, SMAD7, SYT8, SYTL4, TAOK2, TFAP2C, TFCP2L1, TNRC6B, TRIM26, TSN, XRCC5, ZW10

Column: NIHMS966841-supplement-Sup_Table_2.xlsx-Gene_Sets-PHLDB2
Caption: suite of ISC signature genes9 was down-regulated in GCs (Extended Data Fig. 2c–d and **Supplementary Table 2**)
Genes (46): ACSL6, ADORA2B, AMIGO2, ARL8A, ATP6V1F, BCAR3, CANT1, CCT2, CDK2, CDK7, DDIT4, DLD, EMP3, EPHX1, ESPL1, FGL2, GALC, GJA1, GPD1L, HID1, HSDL2, HSPB8, HTRA1, IL17RB, IL1B, ITGAV, KCND1, MAP1B, MKNK2, MOV10, MPP3, PARP2, PCP4, PLEK2, PREP, PTPN11, RNF11, SAP30, SERPINE1, SLC11A2, SLC2A2, SMC1A, TKFC, TMEM40, TPD52L1, VCAM1

Column: NIHMS966841-supplement-Sup_Table_2.xlsx-Gene_Sets-PEG3
Caption: suite of ISC signature genes9 was down-regulated in GCs (Extended Data Fig. 2c–d and **Supplementary Table 2**)
Genes (45): ABHD4, ACTN1, ADAM10, ALDH1A1, ALDOA, BASP1, CASP8, CD274, CDO1, CEP57, DCPS, ENO1, GAA, GAPVD1, HMGCS1, HSPB2, IGF1, IGF2, IL12RB1, ILF3, KARS1, LCK, LTA4H, MACROH2A2, MAFF, MDK, MSI1, NCAPD2, NCF2, OPA1, PAPSS2, PDE4B, POP4, PPP2R1B, PRSS23, PTEN, RETSAT, SAMHD1, SELL, SYNC, TIMP1, TNNI3, TRIB1, UGP2, UGT2A3

Column: NIHMS966841-supplement-Sup_Table_2.xlsx-Gene_Sets-MAPRE3
Caption: suite of ISC signature genes9 was down-regulated in GCs (Extended Data Fig. 2c–d and **Supplementary Table 2**)
Genes (47): ALDOA, AMACR, CAB39L, CCR1, CDC7, CIITA, CLN8, DEK, DGCR8, DYRK1A, ERO1A, FKBP11, FUT2, H2AJ, IDI1, INPPL1, ITGA5, LRP1, MGST3, MIF, MYC, NAB2, NR1H4, NRIP2, OLFM1, P2RY2, PCSK1N, PEX11G, PTP4A3, RAB5A, RANBP1, RPS19, RPS6KA3, SDC4, SDHC, SGCA, SLC16A12, SLC16A7, SLC25A11, SMAD7, SSR3, SULT1A1, TIPARP, TXNIP, UPP1, UXT, ZFPM2

Column: NIHMS966841-supplement-Sup_Table_2.xlsx-Gene_Sets-IDS
Caption: suite of ISC signature genes9 was down-regulated in GCs (Extended Data Fig. 2c–d and **Supplementary Table 2**)
Genes (48): ABCA1, ALDH1A1, AMN, ARHGAP4, ARPC3, CEBPG, CLDN6, COPRS, COX7A1, CYB5B, DDT, EEIG1, EIF4G2, GABARAPL1, GALNT5, GCDH, GOLGA4, GPR18, GPX2, HAPLN4, HYCC2, IDE, IER3, INCENP, JAK2, LRRC19, LYN, MGP, MRE11, MYCL, NANP, NEK7, NPTXR, PDHB, PF4, PLA2G2A, RAD51, RAPGEFL1, RDH11, RELA, RGS11, SLC25A28, SLC30A10, SNAP25, SOD1, TRAF4, TSC22D1, ZBTB38

Column: NIHMS966841-supplement-Sup_Table_2.xlsx-Gene_Sets-AMIGO2
Caption: suite of ISC signature genes9 was down-regulated in GCs (Extended Data Fig. 2c–d and **Supplementary Table 2**)
Genes (48): ACE, ACTN2, ARPC2, ASB13, ATP5MF, BAG3, BCL2, BIRC2, CAT, CD36, CDC42EP4, CDCA7, CKS1B, CLCA4, CNP, COL4A2, CPEB3, CTBP1, CTSF, CXCL1, CXCL9, DDAH1, FFAR2, FMO4, GPD2, INSRR, LMNB1, MMP15, NAP1L1, ODC1, PDLIM5, PITX2, PKLR, PSAPL1, PSME2, PTK2, RAD17, SDHB, SEC24D, SELL, SHMT2, SPOP, STC2, SULT1B1, SURF1, TMED3, WARS1, XPOT

Column: NIHMS966841-supplement-Sup_Table_2.xlsx-Gene_Sets-DNER
Caption: suite of ISC signature genes9 was down-regulated in GCs (Extended Data Fig. 2c–d and **Supplementary Table 2**)
Genes (48): ACVR1C, ADA, ALDH3A1, AP1G1, BCAM, CD151, CD44, ENO2, ERBB2, EXO1, FAM13A, GNAI3, GRINA, HKDC1, HSD11B2, ICA1, IER5, IFNGR2, IGF1R, KDELR3, KIF22, LGR5, LITAF, LSR, MYOF, NAPEPLD, NCK1, NDUFB7, NR1I2, PLAUR, PLXNB2, PRRX1, PTPRJ, RABIF, SASS6, SERPING1, SHMT2, SIRT6, SRC, SRM, TIPARP, TLE4, TMEM116, TMEM50A, TPST1, TRAFD1, TXNRD1, WNT5A

Column: NIHMS966841-supplement-Sup_Table_2.xlsx-Gene_Sets-SYP
Caption: suite of ISC signature genes9 was down-regulated in GCs (Extended Data Fig. 2c–d and **Supplementary Table 2**)
Genes (47): ABCA3, ACE, ADAMTS1, BATF2, BID, C3AR1, C8G, CACNA2D2, CAVIN3, CCL5, CCR2, CEBPB, CTF1, GRK5, GTF3C5, H2AZ1, HMOX1, HOOK1, IDH2, IL2RG, IL7, LATS1, MAPK1, NHERF1, NOTCH1, NR1H3, NUDT11, PBX2, PGM2, PRKCD, PSMD9, PTCH1, SDC1, SHISA2, SLC22A5, SLC27A1, SLC35B2, SLC66A3, SUCNR1, SYNE4, TACR1, TAX1BP3, TMEM176B, TNFAIP6, TTR, UBA2, UNG

Column: NIHMS966841-supplement-Sup_Table_2.xlsx-Gene_Sets-TOX3
Caption: suite of ISC signature genes9 was down-regulated in GCs (Extended Data Fig. 2c–d and **Supplementary Table 2**)
Genes (46): ACOX2, APOC2, ASCL1, BCKDHA, CCN5, CD44, CNOT2, COL15A1, CXCL11, DTX4, DUSP1, EBP, ENO3, ERCC3, EREG, FRK, GOSR2, GREB1, GSTT2, GYS1, IDUA, IER3, ITGAM, KPNB1, MAPK14, MTX2, NCOA4, NT5C, OPHN1, PDHB, PDZK1IP1, PFN1, PLOD2, POLG2, RIPK2, RNF31, S100A11, SIRT1, SLC23A1, SLC7A1, SMC1A, TFDP1, TMEM123, TMEM176A, TRAF1, TSC22D1

Column: NIHMS966841-supplement-Sup_Table_2.xlsx-Gene_Sets-INSM1
Caption: suite of ISC signature genes9 was down-regulated in GCs (Extended Data Fig. 2c–d and **Supplementary Table 2**)
Genes (47): ACOX2, ADCY6, AGMO, AK1, AKAP12, AQP3, ATXN1, CCL7, CCND1, CCNE1, CCRL2, CD81, CDKN1A, DAPP1, DGKH, DKK3, GCH1, H4C3, HMOX1, IL6ST, INHBA, KCNH2, LARGE1, MAP4K2, MMP9, NUDT12, PCOLCE, PHLDB2, PIK3R3, PSCA, PSMA7, RAPGEF3, RGS16, RPS6KA3, SDF2L1, SHC1, SLC19A2, SOCS2, SOD2, TALDO1, TDO2, TGFA, TLR8, TNNI3, VDAC3, VLDLR, WASL

Column: NIHMS966841-supplement-Sup_Table_2.xlsx-Gene_Sets-ADORA3
Caption: suite of ISC signature genes9 was down-regulated in GCs (Extended Data Fig. 2c–d and **Supplementary Table 2**)
Genes (44): ABCA1, ACTR3, CAV1, CDCA3, CHST2, CISH, COX5A, CPN1, CYBB, EGFR, ELOVL6, FASN, GREM1, GTF2H1, GTF3C5, HRAS, HYAL2, ID2, KPNB1, LTB, LTF, MAFF, MAP3K11, MDH1, MMP2, MOCOS, MYO1C, NF2, NOCT, NUB1, PLA2G4A, PLAU, PTEN, PTK2B, S100A14, SLC39A5, SPCS3, SPINT2, STAM, SULT2B1, TCAF2, TGIF2, TRIM25, UBE2D3

Column: NIHMS966841-supplement-Sup_Table_2.xlsx-Gene_Sets-TMEM106C
Caption: suite of ISC signature genes9 was down-regulated in GCs (Extended Data Fig. 2c–d and **Supplementary Table 2**)
Genes (45): ABCA1, ADCY5, ADD1, ALDH3A1, ASF1B, ATP5MC2, CAB39, CDK6, CNIH2, COL11A1, CRABP2, EMP1, ERGIC1, FOSB, FOXC1, GLA, H2AX, HCLS1, IL16, IL17RB, ITGA2, ITGB1, JPT1, LAP3, LDLR, LTC4S, MAFF, MYC, NAGS, NBN, OGFR, PA2G4, PAOX, PHKA2, PLAUR, PLEKHB1, S100A4, SIRT2, SOAT2, SOS1, SOX21, TFF2, TIMP1, TSPAN4, VDAC2

Column: NIHMS966841-supplement-Sup_Table_2.xlsx-Gene_Sets-SSTR1
Caption: suite of ISC signature genes9 was down-regulated in GCs (Extended Data Fig. 2c–d and **Supplementary Table 2**)
Genes (47): ABL1, ADD2, ADRM1, AP2M1, APRT, CD14, CD36, CDC42BPA, CDH8, CDKN1C, CFP, COL5A3, COPZ2, CRABP1, CRACR2A, CTSS, ELF1, ELF3, FABP5, FNBP1, GADD45G, GSR, HBEGF, IMMT, KCNIP2, LBR, MGAT1, PCBP1, PLXNB1, POLA2, PSMA3, PSME1, PTGES, RAC1, RRAGD, SLC1A4, SLC2A3, SLC67A1, SNAP23, SORBS1, SPARCL1, STMN1, STRBP, TAP1, THBS1, TNIP1, ZFP36L1

Column: NIHMS966841-supplement-Sup_Table_2.xlsx-Gene_Sets-CBFA2T2
Caption: suite of ISC signature genes9 was down-regulated in GCs (Extended Data Fig. 2c–d and **Supplementary Table 2**)
Genes (46): ABHD6, ALOX15, ATP1A3, BCL2L15, BMP2K, CAPN3, CBX8, CCNA2, COL18A1, DIO2, DLL3, DPP4, ERCC8, ETFBKMT, FOSL2, FOXA3, GALE, H1-0, HUS1, MAP3K7, MDH2, MTCH2, PCLO, PELI1, PERP, PLAT, PLK2, POGK, PPARA, PPAT, REEP1, RHOB, RPS14, SCARF1, SDC1, SFMBT1, SLC16A7, SLC6A4, SOD1, TIAM1, TIMELESS, TOP2A, UBE2D3, VIPR1, WAS, ZFP36

Column: NIHMS966841-supplement-Sup_Table_2.xlsx-Gene_Sets-SLC39A2
Caption: suite of ISC signature genes9 was down-regulated in GCs (Extended Data Fig. 2c–d and **Supplementary Table 2**)
Genes (45): ADORA2B, BPGM, CD14, CFB, DOCK10, EBI3, EGFR, ELOVL5, ENTPD5, ERCC1, FGF2, FURIN, GLA, HELLS, HMX2, HTRA1, IFNGR1, IL1R2, IMPDH2, ITGAL, KIF1B, KLHDC8A, MEP1B, MET, MYL9, MYO9A, NCAPH2, NPM1, OPN3, PEX11A, PLPP3, PNRC1, PPIA, PRKAG1, RAP2B, RBP1, SCN1B, SLC1A5, SLC22A1, SLC25A3, STX17, TOP1, VAPA, WDR1, XDH

Column: NIHMS966841-supplement-Sup_Table_2.xlsx-Gene_Sets-RASD1
Caption: suite of ISC signature genes9 was down-regulated in GCs (Extended Data Fig. 2c–d and **Supplementary Table 2**)
Genes (43): APP, ATP6V1B1, ATP6V1D, BPHL, CACYBP, CCND1, CD86, CLCN3, CNDP2, CNOT6, COL3A1, CSNK2B, DLG4, EDN2, FGF2, FKBP1B, ID2, IL5, ITSN1, KRT13, LCT, MRPL23, NFKBIA, PLXNB2, PMM1, PODXL, POLB, PPARD, PRELP, PSMA2, PTBP2, RARS1, REEP6, SCG3, SCT, SH2B3, SLC23A2, SPEG, STIL, SYT11, THBS1, TMEM141, UBE2S

Column: NIHMS966841-supplement-Sup_Table_2.xlsx-Gene_Sets-CACNA2D1
Caption: suite of ISC signature genes9 was down-regulated in GCs (Extended Data Fig. 2c–d and **Supplementary Table 2**)
Genes (45): ABL1, AKAP12, ANXA4, ATXN1, BRCA1, CCDC106, CD69, CKS1B, CLIC6, E2F2, EDEM1, ELOVL5, FXYD3, FYN, GFI1, HEXIM1, HSPB8, HTR7, IDS, IRS2, KCNMA1, KLF4, KRT23, NDUFA5, ODC1, OSBPL6, PABPC1, PLK2, PRKAA2, PRKD3, PRKDC, RABIF, SDCBP, SHROOM1, SNTB1, SRI, STX12, SYK, SYNCRIP, TEAD4, TLR2, TMEM37, TXNIP, VDAC2, XRCC6

Column: NIHMS966841-supplement-Sup_Table_2.xlsx-Gene_Sets-NGFRAP1
Caption: suite of ISC signature genes9 was down-regulated in GCs (Extended Data Fig. 2c–d and **Supplementary Table 2**)
Genes (44): ACADM, ACER1, ATF1, ATP6V1D, BAG1, BATF, CASQ1, CCND2, CD63, CDKN1A, CLIC3, CX3CL1, CXCL2, DLD, DTYMK, FABP6, FZD4, GADD45A, GCH1, GCLM, GDA, GPRC5A, HAGH, HDAC2, IL12RB2, IL7R, NCK2, PDGFB, PLAT, POLR3K, PROCR, PSAT1, PSD3, RAN, RETSAT, ROCK1, SF3A3, SLC7A2, SRC, SYNE1, UBE2I, UGDH, VPREB1, WEE1

Column: NIHMS966841-supplement-Sup_Table_2.xlsx-Gene_Sets-RAB36
Caption: suite of ISC signature genes9 was down-regulated in GCs (Extended Data Fig. 2c–d and **Supplementary Table 2**)
Genes (44): ABCB9, ABCG5, B4GALT1, BCR, CACNA1F, CCL17, CCL7, CDC27, CELSR1, CLIC3, COX7A2L, CSRP1, CYFIP2, DAD1, EFNA1, EIF4G1, GAD1, HCCS, HPCAL4, IGF1R, IL2RG, KLF5, KLHDC3, LSM2, MEST, MGST3, MYH10, NAT8, NCMAP, NEDD4, OPTN, P4HA1, PSEN1, PSRC1, PTPN21, RGS2, RORA, SCG3, SH2B2, SLC2A1, SPHK1, TES, TOM1L1, USP1

Column: NIHMS966841-supplement-Sup_Table_2.xlsx-Gene_Sets-AKNA
Caption: suite of ISC signature genes9 was down-regulated in GCs (Extended Data Fig. 2c–d and **Supplementary Table 2**)
Genes (44): AKR1B10, AKT1, AR, ATP1B3, BARD1, CACNA1B, CAMK2B, CD46, CFTR, DCN, DMP1, DUSP1, EFNA3, EPHX1, EREG, ETS1, GPR65, IL36R, LANCL1, MTA1, NOL8, PDIA6, PDLIM7, PECAM1, PHLDA2, PIN1, PINK1, PLAC1, PRPF3, PTPN6, PTPRO, RANBP9, RAP1GAP, RORC, SLC7A5, SPAG5, SSPN, TIMM17A, TLR3, TM7SF2, TNFRSF11B, UPF3B, VBP1, YWHAZ

Column: NIHMS966841-supplement-Sup_Table_2.xlsx-Gene_Sets-GHRL
Caption: suite of ISC signature genes9 was down-regulated in GCs (Extended Data Fig. 2c–d and **Supplementary Table 2**)
Genes (44): ABHD2, ACP3, ACTA2, AK1, ARFGAP3, ATF5, ATP6V1E1, BMP6, CDSN, CTNS, CXCL10, DEF6, DLST, DNAJB1, EFEMP1, FES, GCLC, GUK1, ICAM1, JAM3, KATNA1, KDELR3, KRT15, MAP4K1, MIF, MMP7, MOGAT2, MPPED2, OSMR, PA2G4, PFKFB3, POLD3, PRDM4, PSEN2, PSMA3, PSMA6, PTPRS, RETN, SEMA3C, SLC1A5, SLC30A5, SPPL2A, TINAGL1, TNFRSF1A

Column: NIHMS966841-supplement-Sup_Table_2.xlsx-Gene_Sets-GPR116
Caption: suite of ISC signature genes9 was down-regulated in GCs (Extended Data Fig. 2c–d and **Supplementary Table 2**)
Genes (43): ABHD3, ADRM1, AP2S1, ATG10, BPGM, CASP12, CCL5, CDX1, CNBP, CTSC, DUSP6, DUT, EFEMP2, ESR1, FMO1, FXYD3, GNAI3, IGF2R, IL10RA, ITGB2, LAMC1, LCK, LIPE, MAPK13, MTREX, NDUFA3, NFE2L1, ODC1, PAX4, PNPT1, PPP1R3C, PSMB10, RAD51B, RCAN3, SCARB1, SOD2, SP1, STOM, TAGLN, TALDO1, TIAM1, TUBD1, VPS4B

Column: NIHMS966841-supplement-Sup_Table_2.xlsx-Gene_Sets-2610301B20RIK
Caption: suite of ISC signature genes9 was down-regulated in GCs (Extended Data Fig. 2c–d and **Supplementary Table 2**)
Genes (41): ACACB, AOC3, BMF, BTG1, BTG2, CCNG1, CDK2, CEL, CKAP4, CLDN7, DCXR, EFHC1, ELL2, FAM114A1, GHITM, IDH3G, JAG2, KDELR3, KIF5B, MATN2, PDE3A, PHF3, PMM1, PPP2CB, PSEN1, PSMC3, RAC2, RASA3, RIT1, RPL39, RPS6KA3, S100A13, SEC61A1, SH3RF1, SLC1A4, ST3GAL4, TACC3, TPX2, VLDLR, XPO1, YRDC

Column: NIHMS966841-supplement-Sup_Table_2.xlsx-Gene_Sets-RBFOX2
Caption: suite of ISC signature genes9 was down-regulated in GCs (Extended Data Fig. 2c–d and **Supplementary Table 2**)
Genes (41): ABCE1, ACADVL, ATP2B1, CASP8, CCND1, CCR4, CD44, CDC25B, CFD, CMTM7, CXCR4, DCP1A, DNAJC15, DTNA, EREG, ESR2, FBN1, GPR3, HADH, HDAC9, IDH2, IFNGR2, IL13RA1, IRF2, KIF3C, LRP4, MEF2A, PCOLCE2, POLA2, RBBP8, RBMS1, RGMB, RPL18, SFPQ, SLC2A1, TARDBP, TDO2, TOMM40, TST, UROD, VAV2

Column: NIHMS966841-supplement-Sup_Table_2.xlsx-Gene_Sets-PDE1C
Caption: suite of ISC signature genes9 was down-regulated in GCs (Extended Data Fig. 2c–d and **Supplementary Table 2**)
Genes (40): ACACA, ADORA2B, AGL, AKT2, ARHGEF26, ATP2A2, BMP8B, CD34, CD44, CEBPA, CPT1A, DCT, ELF4, ETFA, FEN1, FYN, GADD45A, GCH1, GINS3, GRID2, IDI1, IFI30, IFIT1, KRT18, MLXIPL, NOLC1, OLFML3, PEG3, PIAS3, PIGQ, PLPP5, RGS12, SERPINE2, SFN, SHROOM2, SLC5A1, SLC6A6, SQSTM1, TMPO, TNFRSF1B

Column: NIHMS966841-supplement-Sup_Table_2.xlsx-Gene_Sets-MAPK8IP2
Caption: suite of ISC signature genes9 was down-regulated in GCs (Extended Data Fig. 2c–d and **Supplementary Table 2**)
Genes (41): ABCA3, ACVR2A, ANG, BTG2, BTG3, CCL2, CH25H, DDT, ETV6, FBLN1, GFRA1, GPC1, GPC3, GSPT1, HS3ST1, IMP3, JAK2, KIF13B, KLF3, KMT5A, LAMA2, LY86, MGAT4C, MON1A, MSN, NOLC1, NUDT9, P2RX4, PLAG1, PML, PPIA, PPP1R3B, RNF32, SEMA3B, SMAD2, SOX9, TGFB2, TIMM9, TUBAL3, TUBGCP6, VEGFB

Column: NIHMS966841-supplement-Sup_Table_2.xlsx-Gene_Sets-SCN3A
Caption: suite of ISC signature genes9 was down-regulated in GCs (Extended Data Fig. 2c–d and **Supplementary Table 2**)
Genes (40): ABCA5, ABI3BP, ADD3, BRCA2, C1QA, CAVIN1, CCNJ, CEBPG, DDIT4, DENND2B, ETF1, FABP1, FARP1, FCGR2B, FGL2, GADD45B, GSTM3, IDH3A, KLF6, LAMP2, MAPK11, MXD1, NRP1, PAK4, PDE6G, PFKL, PKP1, PLA2G4A, RDH10, RELA, RNF43, SCN1B, SLBP, SLC7A4, SPCS1, SPTAN1, SULT2B1, TNNT2, UBE2L6, VDR

Column: NIHMS966841-supplement-Sup_Table_2.xlsx-Gene_Sets-SSTR5
Caption: suite of ISC signature genes9 was down-regulated in GCs (Extended Data Fig. 2c–d and **Supplementary Table 2**)
Genes (39): ACP2, ACTC1, ACVR1B, ARL4A, BCL2L14, CASP7, CCNA1, CHEK2, COQ3, CTCF, CTTNBP2, DNAJA4, ENAH, FUCA1, GBP2, HMGCS2, IDUA, IFRD1, KYNU, LIF, ME1, MIF, MRPS31, NR3C1, PALLD, PRCP, RPL6, SCN2B, SOX10, SPHK1, SULT2B1, SVIL, TARS1, TIMM8B, TMEM9B, TNFRSF21, TRAFD1, TYMS, WEE1

Column: NIHMS966841-supplement-Sup_Table_2.xlsx-Gene_Sets-LYPD1
Caption: suite of ISC signature genes9 was down-regulated in GCs (Extended Data Fig. 2c–d and **Supplementary Table 2**)
Genes (38): ABCD2, ARFIP2, ATP6AP1, BARD1, BCAP31, CASP6, CCN1, CCNF, CFB, CYP4B1, EZH1, G0S2, GPR83, HPN, IL15RA, KLF6, KNL1, NCAM1, OSGIN1, PLEK, PRKCG, RARA, SLC16A13, SLC26A3, SLIT3, SNN, SOAT2, STIL, SUCLG2, TGM2, TMEM229A, TOMM70, TOR3A, TRAF1, TUBB2A, UROD, USP8, VNN1

Column: NIHMS966841-supplement-Sup_Table_2.xlsx-Gene_Sets-MARCKS
Caption: suite of ISC signature genes9 was down-regulated in GCs (Extended Data Fig. 2c–d and **Supplementary Table 2**)
Genes (40): ANKRA2, APOC3, BTC, BTG1, CD14, CD40, CPOX, CRB3, CTSB, CYP26B1, DAB2, DDB1, DDIT3, EPHA4, ETHE1, FUS, G6PC1, GLCE, GPC4, GRK2, HTR4, ITGA6, KMT5A, KNTC1, LAMA1, PARP2, PPM1B, PTGES3, RHOG, RPS9, SEMA4D, SEMA7A, SLC37A4, SMC3, SPHK2, SYNGR2, TFCP2L1, TIMM13, TMEM106A, ZFP36

Column: NIHMS966841-supplement-Sup_Table_2.xlsx-Gene_Sets-RIIAD1
Caption: suite of ISC signature genes9 was down-regulated in GCs (Extended Data Fig. 2c–d and **Supplementary Table 2**)
Genes (39): ALDOA, ARAF, ATG4A, BTG3, CAV1, CCN1, CD48, CD69, COL8A2, COPB2, DDC, EXOSC10, HBEGF, HOOK3, IGFBP2, ITGA2, KLF6, LAMP2, MAGI2, MCL1, MTIF2, NFX1, NR0B2, P2RX4, P2RY1, PAPSS2, PDLIM4, PDXK, PICK1, PPP1R15A, PSMA1, RNASEH2A, RUNX1, SLC27A4, SLC38A1, SMS, SOAT2, TRAFD1, UQCRQ

Column: NIHMS966841-supplement-Sup_Table_2.xlsx-Gene_Sets-TRIT1
Caption: suite of ISC signature genes9 was down-regulated in GCs (Extended Data Fig. 2c–d and **Supplementary Table 2**)
Genes (38): ABCB7, ACOX3, ANXA4, BTG2, CAPN9, CAVIN1, CBR3, CD48, COL6A3, DEK, DLG4, DNAJC3, DSC2, EEF2, FBN2, GBP6, GGA2, GGTA1, GZMA, IMMP2L, ITGA10, MAP2K3, MFHAS1, MID1IP1, MYBL2, MYO5C, NBL1, PIM1, PSMC6, PTPRR, RAD51C, RAD52, SFRP5, SLC1A1, SMPDL3A, SOWAHA, TNFAIP3, USP11

Column: NIHMS966841-supplement-Sup_Table_2.xlsx-Gene_Sets-PTPRU
Caption: suite of ISC signature genes9 was down-regulated in GCs (Extended Data Fig. 2c–d and **Supplementary Table 2**)
Genes (38): AARS1, ADCY6, APOBEC1, BAIAP2, CASP2, CCL20, CD44, CDKN1A, CENPM, COL1A1, COL4A1, CRAT, CTPS1, CXCL1, CXCR6, DLC1, DLG1, EXOC2, HEXA, HS6ST2, IGFBP2, ITGB4, LCP2, MYL4, NIPAL2, NPTX2, NTHL1, PLSCR1, SAR1B, SHISA2, SLC6A4, TCF7L1, TIMP3, TNNI2, TROAP, UFM1, VDAC1, VEGFA

Column: NIHMS966841-supplement-Sup_Table_2.xlsx-Gene_Sets-APBB1
Caption: suite of ISC signature genes9 was down-regulated in GCs (Extended Data Fig. 2c–d and **Supplementary Table 2**)
Genes (38): ACOX2, ARG1, ARHGEF6, ARL6IP1, ATP5MG, ATP6V1C1, BGN, BTG2, CCN1, CCNG1, CD96, CIDEA, CTH, CUL3, DDAH1, DMPK, FBLN1, FLNA, FURIN, GNAI2, HR, HSPE1, HUNK, IER3, IMMT, JAK2, MME, PAIP1, PFN2, PLOD1, RAD51C, RIPK1, SERPINI1, SLC19A2, SLC1A2, TGFB2, TMEM39A, TRIB3

Column: NIHMS966841-supplement-Sup_Table_2.xlsx-Gene_Sets-GALR3
Caption: suite of ISC signature genes9 was down-regulated in GCs (Extended Data Fig. 2c–d and **Supplementary Table 2**)
Genes (39): ACTG1, ADAMTSL5, ADH5, AFF1, AQP3, ARHGAP10, BANF1, CASP9, CBX5, CSK, DGUOK, DHRS7, FAM120A, GLIPR1, GP1BA, GPX4, HNF4A, HOMER2, IDI1, INHBB, MAPK14, MYH11, NAP1L1, PDGFRB, PHB2, PLCB2, PPP1R15A, PSMB9, RETN, SDC2, SDC4, SIL1, SLC11A2, SLC23A3, SMPX, ST6GALNAC6, STC1, TANK, UPP1

Column: NIHMS966841-supplement-Sup_Table_2.xlsx-Gene_Sets-RAPGEF4
Caption: suite of ISC signature genes9 was down-regulated in GCs (Extended Data Fig. 2c–d and **Supplementary Table 2**)
Genes (37): ADIPOR1, ALDH1L1, ATRX, BMP2, BTG3, CD44, CDC42BPA, COL15A1, CRP, DECR1, GMPPB, H2BC12, HIF1A, IFIT2, IL17RE, KLF4, LRRC8C, LYPD3, MVD, MYH9, NMT1, P2RY2, PGM2, PLCL1, POLL, PPM1G, PSMB2, REEP6, RFC1, S100A1, SDC4, SEMA6D, SLC17A9, SLC27A2, TAPBP, VAMP8, XPNPEP1

Column: NIHMS966841-supplement-Sup_Table_2.xlsx-Gene_Sets-SPHKAP
Caption: suite of ISC signature genes9 was down-regulated in GCs (Extended Data Fig. 2c–d and **Supplementary Table 2**)
Genes (37): ABAT, ABCC2, ARHGEF12, ASNS, BLVRB, CCL2, CCNE1, EPN3, GADD45B, GAL, GNB2, GPT, HDAC11, HMGB2, HSPH1, IGF1, IL18, KALRN, MCF2L, MMD, MYC, NHERF4, NMT1, NUP58, PAXIP1, PIM1, PLSCR1, POLD2, PSMC6, RGS16, SERBP1, SLCO3A1, SMAD5, SUCLA2, SYNPO, TDRD7, TMEM184C

Column: NIHMS966841-supplement-Sup_Table_2.xlsx-Gene_Sets-GOLIM4
Caption: suite of ISC signature genes9 was down-regulated in GCs (Extended Data Fig. 2c–d and **Supplementary Table 2**)
Genes (37): ADAM9, AMD1, APEX1, ARF4, CASP3, CISH, CKB, COQ5, CSTF2, CTSD, DCUN1D1, ETFB, ETS2, FDXR, GLIPR1, GOT2, H1-0, HIF1A, IGSF5, ILF3, INPP5B, IRF7, LCK, MARCKS, MPG, MX1, NPM1, NSDHL, PDCD1LG2, PRDX5, RASA4, S100A7A, SIPA1L1, SMO, TGFBR2, TUBB2A, TYRO3

Column: NIHMS966841-supplement-Sup_Table_2.xlsx-Gene_Sets-NEFM
Caption: suite of ISC signature genes9 was down-regulated in GCs (Extended Data Fig. 2c–d and **Supplementary Table 2**)
Genes (35): ALDH1L1, ANPEP, ATP2C1, BAG1, CBX1, CCL11, CD55, CGREF1, DCK, DLAT, DUT, EIF4E3, EMP1, FST, GLA, H2BC3, HIF1A, HMOX1, IRF1, IRF8, LAMA4, NAGK, NIN, NPC1, NR6A1, NSDHL, PCDH1, PRDX4, PTPRE, RARS1, RRM2, SAMD14, SH3BGRL2, SNX10, TGFBR3

Column: NIHMS966841-supplement-Sup_Table_2.xlsx-Gene_Sets-CDK2AP1
Caption: suite of ISC signature genes9 was down-regulated in GCs (Extended Data Fig. 2c–d and **Supplementary Table 2**)
Genes (35): ACTC1, ADD3, ADIPOR2, AGPAT3, AHR, ARHGEF9, ATP6V1H, CASP6, CDKN1B, CDKN2C, COX7A1, DHCR24, DKC1, EBP, EIF4E, FOS, FRK, GALK2, GPX3, HINT1, HSPA5, NME1, P3H1, PCM1, PGM2L1, POLA1, RPN1, SLC16A3, SLIT2, SNX9, SORCS2, SUOX, TRIB1, VAMP8, YPEL5
